Paper: PMC7131892 (part 118 of 222)
Gene lists read by software from the paper's tables and supplementary files (Rummagene). Names were converted to human gene symbols, whatever the organism studied; row order is not kept.

Column: NIHMS1554664-supplement-Sup_DataSet_4.xlsx-GO_MDD_FB-Unnamed_198
Genes (20): AUH, FBXO17, HSPD1, KLF4, LARP1, NAP1L4, NTAN1, PDGFRA, PM20D1, RDH10, RHOC, SPC24, TNS4, TOMM20L, TRH, TRPV3, TTBK1, UBXN10, WASF3, WNT7A

Column: NIHMS1554664-supplement-Sup_DataSet_4.xlsx-GO_MDD_FB-Unnamed_199
Genes (19): CHRM3, DISC1, FLOT2, FMN2, GHRL, KCNF1, KCNJ4, KLB, LRRC8E, NODAL, PTGES2, RTEL1, SDK1, SHQ1, SSTR5, TBX2, TFDP1, TMOD1, ZFAND2B

Column: NIHMS1554664-supplement-Sup_DataSet_4.xlsx-GO_MDD_FB-Unnamed_200
Genes (18): APPL1, ARL6IP5, BBS5, CCAR2, DCTN4, EGFR, HSD17B12, KCNJ3, KCNV2, LRRC8C, MYBPH, PNPLA8, SSBP3, TAL1, TBX4, TLN1, UBL5, WHAMM

Column: NIHMS1554664-supplement-Sup_DataSet_4.xlsx-GO_MDD_FB-Unnamed_201
Genes (18): AASDHPPT, AGAP2, BAG4, CRH, CTSS, ETS2, KLHL21, LRRC8D, MPRIP, NCK1, OPA1, RNF2, ROCK2, SCN11A, SLIT2, STK36, SULF1, UBE2Z

Column: NIHMS1554664-supplement-Sup_DataSet_4.xlsx-GO_MDD_FB-Unnamed_202
Genes (18): CFAP100, CLASP2, DYRK1A, EIF2B5, FADS1, GJB6, IL6ST, KCNG4, MYOF, PIGC, RRAS2, SLMAP, SNF8, SREBF2, STARD5, USF1, VLDLR, WDR19

Column: NIHMS1554664-supplement-Sup_DataSet_4.xlsx-GO_MDD_FB-Unnamed_203
Genes (18): AMFR, BRAF, C2CD2L, HCN1, HTR2B, IFT122, KIFBP, LIAS, NTRK2, NUMB, OXSM, PLCE1, SCNN1B, SH2B2, SKI, SNCA, SPX, TPRA1

Column: NIHMS1554664-supplement-Sup_DataSet_4.xlsx-GO_MDD_FB-Unnamed_204
Genes (18): ACVR2A, ADCY9, AKR1C2, CAMK2D, DGKB, GNL3, INTU, KCNAB1, KCNK5, MSTN, MYBPC3, NCK1, PKD1L1, SHC3, SLC19A1, TIMM23B, UBE2J2, YWHAQ

Column: NIHMS1554664-supplement-Sup_DataSet_4.xlsx-GO_MDD_FB-Unnamed_205
Genes (17): ACSL1, CDC25A, CHRNA1, CPT1B, CRB1, DPM2, DRD2, DSC2, HOXA7, IQUB, KCNK9, KCNV1, PITPNA, SELENON, TNFAIP8, VPS28, WASF2

Column: NIHMS1554664-supplement-Sup_DataSet_4.xlsx-GO_MDD_FB-Unnamed_206
Genes (18): BTG2, DNAAF5, DNAJC19, DSC2, ENPP2, FGD2, GPER1, INHBA, INHBB, KIRREL3, MAP9, P2RX4, PDK1, PPP1R9A, SCN9A, SLC26A9, SQSTM1, TMOD3

Column: NIHMS1554664-supplement-Sup_DataSet_4.xlsx-GO_MDD_FB-Unnamed_207
Genes (18): CHRNA5, DMTN, DSG3, FOXH1, GABRB1, HCN4, ITGB1, LEP, LEPROT, OLAH, PSMC2, PTTG1, RAB11FIP5, SLC37A4, ST18, TMC1, TMEM67, TWIST1

Column: NIHMS1554664-supplement-Sup_DataSet_4.xlsx-GO_MDD_FB-Unnamed_208
Genes (17): ACOXL, CA5A, CARMIL2, CHMP4C, DSG1, GSN, KCNAB3, KCNMB4, KIF27, LRP5, NKX6-1, PCDH15, RAP1GDS1, RECK, SLC35F6, SLC44A5, WNK2

Column: NIHMS1554664-supplement-Sup_DataSet_4.xlsx-GO_MDD_FB-Unnamed_209
Genes (18): ACSS1, ARHGAP35, CACNB2, CCNF, CDK5, CHRNB1, DNAAF2, DSC3, FIS1, HOXC11, KLF15, KLHL1, MDM2, NOTCH1, PDE5A, SELENOI, SLC22A1, VANGL2

Column: NIHMS1554664-supplement-Sup_DataSet_4.xlsx-GO_MDD_FB-Unnamed_210
Genes (18): ADGRL3, AGT, CAMP, CEP57, CNGB3, CYP2U1, DSC1, KCNC2, NACC2, PLCE1, REEP3, RTL10, SLC25A22, SPTBN4, STIL, TDRD5, TRPC3, UBXN1

Column: NIHMS1554664-supplement-Sup_DataSet_4.xlsx-GO_MDD_FB-Unnamed_211
Genes (18): ANAPC16, ANKRD1, APC, DENND5B, FGF5, HCN1, KCNK1, LYPD1, NEUROD1, PLK1, PPP3CA, SCN3B, SDC4, SIAH3, SLC25A20, TAOK1, TYSND1, USP24

Column: NIHMS1554664-supplement-Sup_DataSet_4.xlsx-GO_MDD_FB-Unnamed_212
Genes (18): ADCY1, ADM, ANKZF1, ANXA1, DNAAF19, EN1, GATA4, GLYATL2, GPAT3, GRIK1, MAPRE2, NETO1, NPHS1, PAM16, SLC17A8, SNAI1, THRB, TPM1

Column: NIHMS1554664-supplement-Sup_DataSet_4.xlsx-GO_MDD_FB-Unnamed_213
Genes (18): ATM, ATP5MF, CPT2, DRD3, FGF2, FZD5, IL10, NKX3-1, NOL3, RAB8A, RRAD, SHANK1, SLC25A42, SOX4, SPIDR, STT3B, TES, TMEM37

Column: NIHMS1554664-supplement-Sup_DataSet_4.xlsx-GO_MDD_FB-Unnamed_214
Genes (18): AASDH, AHI1, ALOX15, ASTN1, ATP5PO, BIN1, CDT1, CHRFAM7A, EGF, GPER1, HIPK1, HMGA2, KCNK3, MYOCD, RUNX2, RYBP, SLC25A41, TUBA1A

Column: NIHMS1554664-supplement-Sup_DataSet_4.xlsx-GO_MDD_FB-Unnamed_215
Genes (17): CDC50B, CDK5, CDK9, FLNB, GATA6, HTR3A, ITGB1, KCND3, MTTP, POGLUT1, POU4F1, PRXL2B, PSMD6, RILP, TUBA1A, WNT1, WNT4

Column: NIHMS1554664-supplement-Sup_DataSet_4.xlsx-GO_MDD_FB-Unnamed_216
Genes (17): ARPC5, BMP4, CATSPER2, DTX3L, EOMES, GPAT4, HOMER1, KCNK7, KLF4, LATS2, LMO7, PIK3C2G, PRKACG, SEPTIN2, SLC25A21, SMAD4, TEKT1

Column: NIHMS1554664-supplement-Sup_DataSet_4.xlsx-GO_MDD_FB-Unnamed_217
Genes (17): ABAT, BAP1, C2CD3, CACNG2, CCN3, ETNK1, FOLR2, GRM1, KCNH6, LCP1, NKX6-1, PAX8, SAP18, SLC45A3, SOD1, TMOD4, USP39

Column: NIHMS1554664-supplement-Sup_DataSet_4.xlsx-GO_MDD_FB-Unnamed_218
Genes (17): ABCG5, ADIPOR1, BUB1, CDC42EP3, CHRNA9, CNTNAP4, FBXO8, INSIG2, MTMR6, MYOM3, PDCD4, SENP2, SEPTIN2, STIM1, TIPE3, TNS3, TSC1

Column: NIHMS1554664-supplement-Sup_DataSet_4.xlsx-GO_MDD_FB-Unnamed_219
Genes (17): ATP1B1, BMP10, C12orf76, CALHM1, CASP7, CDCA4, DYNLRB2, FGF7, FOXO1, IFT122, JSRP1, MED1, MSTN, PTTG1, RAC1, THEM4, ZIC1

Column: NIHMS1554664-supplement-Sup_DataSet_4.xlsx-GO_MDD_FB-Unnamed_220
Genes (17): ABHD2, CACNB3, CASQ1, CATSPER1, CIB2, CYP3A4, HCN4, IRS2, LMOD3, NR4A2, ODAD2, PDGFD, SPRY1, UBC, USP49, VASP, VWA2

Column: NIHMS1554664-supplement-Sup_DataSet_4.xlsx-GO_MDD_FB-Unnamed_221
Genes (17): ACOX1, ADAM8, ADGRF1, ARL13B, CHRNA7, CYP4F2, FBN1, FLRT3, GYPC, INTU, KCNV2, LMOD1, PCTP, TMUB1, TNKS, TPM3, TRPC3

Column: NIHMS1554664-supplement-Sup_DataSet_4.xlsx-GO_MDD_FB-Unnamed_222
Genes (17): ACTA1, ARPC2, CYGB, GABRB3, IMPA2, KCNE3, NIBAN2, OVOL2, PITX2, PPP3CA, SAV1, SCN11A, SLC51B, TAPT1, UCHL1, VCP, ZNRD2

Column: NIHMS1554664-supplement-Sup_DataSet_4.xlsx-GO_MDD_FB-Unnamed_223
Genes (17): ALOX15, ARPC5L, CALM2, CLASP2, FOXN4, HHIP, KCNG4, MKKS, ONECUT1, ORAI3, PIK3R5, POU4F1, PRELID2, PRKCB, PSMC3, SLC24A2, VEGFB

Column: NIHMS1554664-supplement-Sup_DataSet_4.xlsx-GO_MDD_FB-Unnamed_224
Genes (17): ABTB2, ACOT11, ADCY8, AHCYL1, CITED2, ERBB2, GDF5, JMY, NDEL1, NPFF, SCN1A, SCN4B, SLC36A2, SPTA1, TLN1, TOPAZ1, YWHAG

Column: NIHMS1554664-supplement-Sup_DataSet_4.xlsx-GO_MDD_FB-Unnamed_225
Genes (17): ANO6, BTRC, CNTROB, FTO, GNAQ, GRM5, HSP90B1, OBSCN, PLK3, PRKAA2, PRKCD, RXRA, SIX1, STAC, TBXT, TRIM29, VAV1

Column: NIHMS1554664-supplement-Sup_DataSet_4.xlsx-GO_MDD_FB-Unnamed_226
Genes (17): ARFIP1, BAG5, CAMK2D, CDK19, CRK, DYNC2I1, FAM161A, KCNA3, LIG4, MYOCD, PCSK9, PEX13, PPARA, RDX, SIK1, SORCS3, TBX20

Column: NIHMS1554664-supplement-Sup_DataSet_4.xlsx-GO_MDD_FB-Unnamed_227
Genes (17): ANK2, ARIH1, CDK1, CYP4A11, EIF4A3, F2RL1, HPGDS, IL13, KCNA2, KIF23, NCK1, NOD2, NPTN, PIGK, SMO, SP8, ZWILCH

Column: NIHMS1554664-supplement-Sup_DataSet_4.xlsx-GO_MDD_FB-Unnamed_228
Genes (17): AKR1C1, CUL5, CXCL10, FABP1, GHRL, HOXD3, ITGA11, KCNJ10, NDUFS6, PKHD1, RAB8A, RICTOR, SHH, SLC44A3, SMAD4, UBE2C, XDH

Column: NIHMS1554664-supplement-Sup_DataSet_4.xlsx-GO_MDD_FB-Unnamed_229
Genes (17): ANAPC16, CALHM5, CFAP46, CKAP5, CXCL11, DLC1, ELOVL7, GLRA1, HOXD9, LMBRD1, NTAN1, PIGM, PINK1, PLA2G2A, RPLP1, SH3GL1, SOX17

Column: NIHMS1554664-supplement-Sup_DataSet_4.xlsx-GO_MDD_FB-Unnamed_230
Genes (17): ACSL6, ADAM10, ADRB2, CCAR2, CDX2, CENPS, CFAP53, CFL2, GRM5, HBA2, HOXD10, HSP90B1, HTR3C, MLIP, PI4KB, SLC6A1, SOD1

Column: NIHMS1554664-supplement-Sup_DataSet_4.xlsx-GO_MDD_FB-Unnamed_231
Genes (17): ACTR2, APP, ARF6, CCNE2, DAGLB, DOCK5, HOXD13, IRS1, KCNAB1, KCNG2, MAP1A, NRG1, OTX2, PIP5K1A, RSPH9, SLC4A5, UBE2Z

Column: NIHMS1554664-supplement-Sup_DataSet_4.xlsx-GO_MDD_FB-Unnamed_232
Genes (17): AKT1, ARF1, CCDC63, DPCD, FABP5, FBXO22, GSN, ITGAV, KALRN, KCNE1, KIT, PCSK9, PLA2G2E, PPP2R2D, SCN9A, TTC8, TWSG1

Column: NIHMS1554664-supplement-Sup_DataSet_4.xlsx-GO_MDD_FB-Unnamed_233
Genes (17): ABLIM3, ADRB2, ATP1B1, CLIC4, DGKI, DLL4, FRS2, HMCN2, KCNIP1, MBOAT2, PEX2, RRP1B, RUVBL1, SLC22A25, TMOD3, TSC1, WNT10B

Column: NIHMS1554664-supplement-Sup_DataSet_4.xlsx-GO_MDD_FB-Unnamed_234
Genes (17): ALDH1A2, ARHGAP24, BRAF, CASQ1, ETNK2, HDGFL3, IQCB1, KCNA4, MESP1, NF1, NLGN1, NOTCH1, OTUD7A, P2RY12, PDP1, S100B, SFN

Column: NIHMS1554664-supplement-Sup_DataSet_4.xlsx-GO_MDD_FB-Unnamed_235
Genes (17): ABCG8, BMERB1, CAMK2G, CEP83, CHMP6, CHRNA10, CIART, CRYL1, GREM1, KCNJ14, NLGN2, SCARB2, SIN3A, SLC6A17, SQSTM1, TAMM41, USP38

Column: NIHMS1554664-supplement-Sup_DataSet_4.xlsx-GO_MDD_FB-Unnamed_236
Genes (16): ANKLE2, CACNB4, CEP19, COL5A1, CYP2C19, DRD5, GIP, HTR7, RAB5A, RPL26, SHROOM3, SLC22A4, SMAD3, TCAF2, TMEM108, USP50

Column: NIHMS1554664-supplement-Sup_DataSet_4.xlsx-GO_MDD_FB-Unnamed_237
Genes (17): AGTR1, BBS1, BTG2, CDC42EP5, GSTO1, HACD1, KCNK4, LAMA5, NKX3-1, OSBPL10, PARD6G, PARVG, PEA15, PLA2G1B, SLC22A5, SLC30A1, USP47

Column: NIHMS1554664-supplement-Sup_DataSet_4.xlsx-GO_MDD_FB-Unnamed_238
Genes (17): AMFR, AURKB, CEP135, CORIN, FRZB, KCNB2, LIPC, LONRF2, PAK1, PBX3, PDGFD, PIANP, PLA1A, SERPINF2, SLC22A24, SLC26A5, TRIM28

Column: NIHMS1554664-supplement-Sup_DataSet_4.xlsx-GO_MDD_FB-Unnamed_239
Genes (17): CAMK2D, DCTN2, DGKQ, DRD2, GIT2, INSR, KALRN, KIF5B, LATS1, MLST8, OTOP3, PSAP, RCC1, RNF34, SGPL1, SOST, ZSWIM2

Column: NIHMS1554664-supplement-Sup_DataSet_4.xlsx-GO_MDD_FB-Unnamed_240
Genes (17): ACSM1, AKAP13, ANK2, CKAP5, CSTB, CTNNB1, FBXL14, INHBB, KIF3A, NETO2, OR2A4, OTOP2, PYURF, SCN2B, SLC22A12, SLC25A33, TCHP

Column: NIHMS1554664-supplement-Sup_DataSet_4.xlsx-GO_MDD_FB-Unnamed_241
Genes (17): ACSF2, ALDOA, CALHM3, CRHBP, ERCC3, EXOC4, FABP2, IQGAP1, LMOD2, P2RY6, RBPJ, RPS7, S100B, SETD2, SLC22A6, TMEM37, UNC119B

Column: NIHMS1554664-supplement-Sup_DataSet_4.xlsx-GO_MDD_FB-Unnamed_242
Genes (17): ADRA2A, BMI1, CHD7, GLRA1, GRIN2A, IST1, NAPEPLD, PIK3R1, PRNP, RARA, RYBP, S1PR1, SLC27A4, STK39, TGFB1I1, TMEM107, USP19

Column: NIHMS1554664-supplement-Sup_DataSet_4.xlsx-GO_MDD_FB-Unnamed_243
Genes (17): APBB2, ARMC5, COMMD1, CYP2S1, DNHD1, FIGN, FOXO1, GBX2, GRSF1, ITGA5, KCND3, KLF11, MLIP, PLA2G7, PRKCE, SCN5A, SLC35B4

Column: NIHMS1554664-supplement-Sup_DataSet_4.xlsx-GO_MDD_FB-Unnamed_244
Genes (15): BBS10, CACNA1C, CDH13, ECI1, EGFR, GDNF, ITGB4, LRRC55, P2RY6, PDE3A, SKA2, SYNPO, TRIB1, ZC3H12A, ZNF385A

Column: NIHMS1554664-supplement-Sup_DataSet_4.xlsx-GO_MDD_FB-Unnamed_245
Genes (17): ACOX2, ARHGEF3, ASIC3, AXIN2, CCDC66, CCL11, DOCK5, ESRRA, HOXB4, INPP5E, KCNH8, KDM6B, PDPK1, PRNP, SHANK2, SMARCC1, TWF1

Column: NIHMS1554664-supplement-Sup_DataSet_4.xlsx-GO_MDD_FB-Unnamed_246
Genes (17): ADCY5, AKAP6, ATP8A2, CEP63, CLTC, CRH, DENND5A, GSTM4, MAPK15, OXSR1, PGAP2, RNF213, ROR2, STARD10, SYNPO2, TAL1, TLR3

Column: NIHMS1554664-supplement-Sup_DataSet_4.xlsx-GO_MDD_FB-Unnamed_247
Genes (17): ARL13B, COMMD1, CYB5R5, DGKZ, EDNRA, ELAVL4, EPHB2, FBXL7, GRIK2, KCNQ3, MACIR, NOTCH1, PLA2G4F, PLK3, SMARCC1, TBCD, WASHC2C

Column: NIHMS1554664-supplement-Sup_DataSet_4.xlsx-GO_MDD_FB-Unnamed_248
Genes (17): ATM, CEP97, CORO1B, GLMN, GRB7, HOMER1, IRS1, KCNJ12, KCNK7, LHX8, MICAL2, MRGPRX2, PARD3, STK17A, TLR6, VAMP2, ZEB2

Column: NIHMS1554664-supplement-Sup_DataSet_4.xlsx-GO_MDD_FB-Unnamed_249
Genes (17): CAMK2G, CEP63, CFL1, CHEK2, CPT1C, CPTP, GPD1L, GPER1, GSC, KCNH6, KCNK12, KCTD13, LEP, LMX1A, PLCH2, ROBO1, RPS11

Column: NIHMS1554664-supplement-Sup_DataSet_4.xlsx-GO_MDD_FB-Unnamed_250
Genes (17): CDK5, EMX2, FASN, FBXW8, GJA1, KCND2, KMT5A, MTG1, MTMR12, PDZK1, PEX13, RP1L1, RPL13A, SLC26A6, SSH3, UCP2, WNT2B

Column: NIHMS1554664-supplement-Sup_DataSet_4.xlsx-GO_MDD_FB-Unnamed_251
Genes (16): AQP1, CNIH2, ELOVL6, EN1, EPHA2, GSTO1, IRX1, KCNH7, KNTC1, MYCN, P2RY2, PIP4K2A, SEPTIN9, TP53INP1, UBE2C, UTRN

Column: NIHMS1554664-supplement-Sup_DataSet_4.xlsx-GO_MDD_FB-Unnamed_252
Genes (17): ADM, BAIAP2, CACNA2D1, CATSPER1, CDC73, DNAH14, HBB, HPGDS, IRX2, PLA2G1B, PSMD2, RPS8, SEPTIN9, SLC24A3, SPTBN2, THRSP, VCP

Column: NIHMS1554664-supplement-Sup_DataSet_4.xlsx-GO_MDD_FB-Unnamed_253
Genes (17): ADORA1, DDIT3, DPP10, ETFDH, FOXC2, KIF24, LRP4, MELK, MTF2, PAK1, PIGF, PRKCA, SCN10A, SEPTIN5, SH3PXD2B, SIX2, SLC10A5

Column: NIHMS1554664-supplement-Sup_DataSet_4.xlsx-GO_MDD_FB-Unnamed_254
Genes (17): APLNR, CFAP73, CYP4F11, DCAF6, DRD2, EVI2B, FBXO39, HOXB9, INPP1, KCNE3, KCNQ5, PPM1E, RET, SHMT1, SLC5A8, SORBS2, UCN

Column: NIHMS1554664-supplement-Sup_DataSet_4.xlsx-GO_MDD_FB-Unnamed_255
Genes (17): ACOT12, ACSL1, ALG10B, ARIH2, CHRNA7, HAND2, KCNE1, KCNIP4, KLHDC8B, NECTIN4, PDGFRA, RAPSN, SCN2B, SLCO1B3-SLCO1B7, SOSTDC1, TMEM17, TTN

Column: NIHMS1554664-supplement-Sup_DataSet_4.xlsx-GO_MDD_FB-Unnamed_256
Genes (16): ADIPOQ, ATPSCKMT, BAIAP2, BPTF, CALHM1, CES2, COL4A2, GPD1L, KCNMA1, MOAP1, NPY5R, PRUNE1, PTCH1, SCN4B, TBL1XR1, TMEM216

Column: NIHMS1554664-supplement-Sup_DataSet_4.xlsx-GO_MDD_FB-Unnamed_257
Genes (17): ANO6, DYNC2H1, FOXO1, HNF1A, LPCAT1, MLLT3, PDP2, PFN4, PIP5K1A, PLK5, RASA3, RNF180, SLC22A31, SLC2A4, TIAM1, YWHAB, ZFAND2A

Column: NIHMS1554664-supplement-Sup_DataSet_4.xlsx-GO_MDD_FB-Unnamed_258
Genes (16): ACSM6, ADAM15, CARTPT, CDK5R1, DNAJB13, FBXO32, FOXB1, HTR3E, ITPR1, KCNA3, KLHL11, MPPE1, PDIA3, PPP1CC, SLC8A1, TBX3

Column: NIHMS1554664-supplement-Sup_DataSet_4.xlsx-GO_MDD_FB-Unnamed_259
Genes (16): ABCD2, AURKB, C1QTNF12, CACNA1C, CD19, CIBAR1, CSF2, ELF5, GHRL, GRB2, HOXC5, HTR3D, NKX3-1, PIP4P2, S100A7, SEPTIN10

Column: NIHMS1554664-supplement-Sup_DataSet_4.xlsx-GO_MDD_FB-Unnamed_260
Genes (16): AGPAT5, ARF1, CACNA1D, CAPZA3, CFAP54, ENDOG, GRIK2, ITGA7, KATNA1, KCNG2, PDE2A, PDE4B, RAD23A, RARG, STAT5B, THRB

Column: NIHMS1554664-supplement-Sup_DataSet_4.xlsx-GO_MDD_FB-Unnamed_261
Genes (16): AHI1, CDC42EP4, CREBRF, DAPK3, DMRT2, DRD1, FBF1, FGF3, GPR35, KCNK18, KIT, LEP, PI4K2A, RHOB, SHARPIN, TWF1

Column: NIHMS1554664-supplement-Sup_DataSet_4.xlsx-GO_MDD_FB-Unnamed_262
Genes (16): ADCY1, AKAP6, DBI, FADD, HES3, HTR2B, IFT70B, LPL, MYADM, NPHP1, NRXN1, PIK3R4, TPCN1, TRIM63, WT1, ZNRF2

Column: NIHMS1554664-supplement-Sup_DataSet_4.xlsx-GO_MDD_FB-Unnamed_263
Genes (16): DRD3, F2, FBLN7, HCLS1, HOXB2, HSF1, INPP5D, OXR1, PIK3AP1, PRPF40A, RNF207, TSLIG2, UCP3, WDR5B, YOD1, ZACN

Column: NIHMS1554664-supplement-Sup_DataSet_4.xlsx-GO_MDD_FB-Unnamed_264
Genes (16): ACSF3, ANAPC7, ATP6V0A2, CDK5, DYNC1H1, FGF18, GPD1L, KCNE1, KCTD2, MAP6D1, MFF, PCDH8, PKP4, STC1, TCAP, TRPV2

Column: NIHMS1554664-supplement-Sup_DataSet_4.xlsx-GO_MDD_FB-Unnamed_265
Genes (16): ACOT4, COL4A3, DDIT3, DYNC1H1, FES, GBX1, GJA1, HTT, KCNE2, LIMD1, OR56A1, P2RX2, PTDSS1, SP1, SPRY2, UBA7

Column: NIHMS1554664-supplement-Sup_DataSet_4.xlsx-GO_MDD_FB-Unnamed_266
Genes (16): ACAD9, ACTC1, BLM, CAV3, CPLANE1, F2R, FXN, NPLOC4, PCSK9, PHLDB2, PROP1, SETDB2, SLC24A5, SMG1, UTRN, ZFP36L1

Column: NIHMS1554664-supplement-Sup_DataSet_4.xlsx-GO_MDD_FB-Unnamed_267
Genes (16): CALM3, CATSPER4, ERFE, FFAR3, GATA4, GRM1, HOXD8, KIRREL1, LPP, MTA1, NRG1, ODAD3, OR5T1, PDGFA, PRELID1, STRBP

Column: NIHMS1554664-supplement-Sup_DataSet_4.xlsx-GO_MDD_FB-Unnamed_268
Genes (16): ALOXE3, AMIGO1, BMP6, CALHM6, EPHA5, FOXC2, HLX, HYLS1, IRS2, KIT, MCMBP, PDE9A, ROBO1, SLITRK5, TACSTD2, ZNRF3

Column: NIHMS1554664-supplement-Sup_DataSet_4.xlsx-GO_MDD_FB-Unnamed_269
Genes (16): ABHD3, ALOX12B, ARHGAP26, BASP1, CACNA2D1, CALM1, CEP290, CHRNB2, CIB1, FBXL7, IL10, KCNIP1, PDE2A, RYR1, TSC1, WNT10B

Column: NIHMS1554664-supplement-Sup_DataSet_4.xlsx-GO_MDD_FB-Unnamed_270
Genes (16): AKAP13, ALOX15B, BTBD9, CACNA1H, CACNB4, DSCAML1, GNA12, IFT54, IL1RN, INPP5J, LMNA, NAV2, NRG2, PRKCA, SMC5, UROS

Column: NIHMS1554664-supplement-Sup_DataSet_4.xlsx-GO_MDD_FB-Unnamed_271
Genes (16): CFC1, CXADR, DCTN1, EGFR, GPAT4, IRX3, KCNK4, MAP1A, MYL3, PPID, PRKN, PTGR3, RYR1, TOP1, TRPV1, USP18

Column: NIHMS1554664-supplement-Sup_DataSet_4.xlsx-GO_MDD_FB-Unnamed_272
Genes (16): CAV3, CCDC78, CHRNG, CTNNBIP1, FAF1, GSN, KLF4, NF2, PBX3, PIK3CD, PLA2G2F, PRC1, PTPN1, TCTN1, TH, WNT7A

Column: NIHMS1554664-supplement-Sup_DataSet_4.xlsx-GO_MDD_FB-Unnamed_273
Genes (16): ADIPOQ, ARAP1, BCL2, CASP4, FGF17, GNG8, KCNB2, POU3F3, RAB11FIP1, RPL7A, SCN8A, TFAP2A, TMEM107, TMEM231, TPCN2, UBE2H

Column: NIHMS1554664-supplement-Sup_DataSet_4.xlsx-GO_MDD_FB-Unnamed_274
Genes (16): APOA2, FADD, FBXO32, GALR2, GCM1, GMNC, HES7, KCNMB2, MAPT, NOTCH1, PRKAG1, RPS7, SELENON, SPOUT1, SRC, USP7

Column: NIHMS1554664-supplement-Sup_DataSet_4.xlsx-GO_MDD_FB-Unnamed_275
Genes (16): ACSM5, BLM, C15orf62, CACNA1E, CEP43, DCLRE1A, FEN1, FOXF2, GHRL, ISG15, KCNJ3, PLD6, PRNP, RSU1, SLC8A1, SYNJ1

Column: NIHMS1554664-supplement-Sup_DataSet_4.xlsx-GO_MDD_FB-Unnamed_276
Genes (16): ACSM2A, ACTG2, ATP2B2, CCT8L2, EVL, GDNF, LIAT1, MAL, MYO5A, MYO7A, PARD3, PLA2G4D, RACK1, SCN5A, TRIM59, TSHZ1

Column: NIHMS1554664-supplement-Sup_DataSet_4.xlsx-GO_MDD_FB-Unnamed_277
Genes (16): ACOT1, AGPAT3, ALX1, ATG7, CCDC183, CNGA1, GRM5, KLF11, LIN7C, LRRC55, NRG1, PDLIM5, PFN3, SULF1, SUMO2, TAS2R13

Column: NIHMS1554664-supplement-Sup_DataSet_4.xlsx-GO_MDD_FB-Unnamed_278
Genes (16): CACNA1D, CNOT12, EIF2AK3, FGFR4, GMFB, GSX2, HAUS3, IRS2, KCNAB1, KCNK12, KCTD21, LBH, MYO1C, RYR2, TMOD4, YAP1

Column: NIHMS1554664-supplement-Sup_DataSet_4.xlsx-GO_MDD_FB-Unnamed_279
Genes (16): BBIP1, BMP10, CAPN5, CYCS, CYP4F2, FHIT, GRIN3A, HOXC9, KIT, MAP2K5, NAPEPLD, PPP1CB, PRKD1, RYR2, SCN9A, SPTAN1

Column: NIHMS1554664-supplement-Sup_DataSet_4.xlsx-GO_MDD_FB-Unnamed_280
Genes (16): CYP4F12, DRD5, HAUS3, HOXC10, KCND2, LMOD3, LONP1, MTOR, NOTO, PAK1, PCYT1A, RTF1, RYR3, S100A10, TRIM63, ZMAT3

Column: NIHMS1554664-supplement-Sup_DataSet_4.xlsx-GO_MDD_FB-Unnamed_281
Genes (16): ANAPC7, APOA2, ATP1A1, CCDC13, CHRNA5, GREM2, INSIG1, KIF4B, MYO1C, NALF1, OPA1, PDE4B, PGAP3, RARG, RPS3, STRA6

Column: NIHMS1554664-supplement-Sup_DataSet_4.xlsx-GO_MDD_FB-Unnamed_282
Genes (15): ALOX15, ASIC3, FCHSD1, HYOU1, IFT172, KCNH7, MAP3K11, MICAL3, MVB12B, NEUROG1, NLGN1, PPARA, PROK2, RYR3, STC1

Column: NIHMS1554664-supplement-Sup_DataSet_4.xlsx-GO_MDD_FB-Unnamed_283
Genes (15): CYP4A11, DRD1, ESAM, FGF19, HAUS5, HOXB4, KCNE2, KCNU1, LMOD1, LPAR1, MBD5, NLGN2, RGPD4, SIX3, ZNF622

Column: NIHMS1554664-supplement-Sup_DataSet_4.xlsx-GO_MDD_FB-Unnamed_284
Genes (15): ACE, ADORA1, AKR1C3, AQP1, BPNT1, CDK3, CHRNB1, CLCNKB, GSTM2, LBX1, MPP7, PCBP2, PHLDA3, SOX1, TOGARAM1

Column: NIHMS1554664-supplement-Sup_DataSet_4.xlsx-GO_MDD_FB-Unnamed_285
Genes (15): ACADSB, ACP6, ANO9, CHMP4A, DNAAF4, DUSP5, FBXL22, FOS, ITGB1, LEP, LEPROT, MTOR, NKX2-5, NPR2, SLMAP

Column: NIHMS1554664-supplement-Sup_DataSet_4.xlsx-GO_MDD_FB-Unnamed_286
Genes (14): ADH7, ALPI, ARHGEF15, ASIC5, BRMS1, CALM3, CD226, CD2AP, CPEB1, FSHR, KIF20B, NOG, SCN10A, UCN

Column: NIHMS1554664-supplement-Sup_DataSet_4.xlsx-GO_MDD_FB-Unnamed_287
Genes (15): CAPZA2, CD248, DLG5, DYNLL2, GCGR, GRIN2B, PDE9A, RBP4, STAC3, SVIP, TBX1, THEM5, TRAT1, TRH, ZC3H12A

Column: NIHMS1554664-supplement-Sup_DataSet_4.xlsx-GO_MDD_FB-Unnamed_288
Genes (14): ACSL5, ALK, CFAP206, DCTN1, DDRGK1, FABP1, GDF3, ITGAV, KCNQ5, KLF15, S100B, TRAF6, TWF1, VAMP2

Column: NIHMS1554664-supplement-Sup_DataSet_4.xlsx-GO_MDD_FB-Unnamed_289
Genes (13): CYP2B6, DDIT3, FGF2, HAND2, ICOS, KCNIP4, MAGI1, OBP2B, SLC26A6, SPIRE2, SPTBN4, STYX, WT1

Column: NIHMS1554664-supplement-Sup_DataSet_4.xlsx-GO_MDD_FB-Unnamed_290
Genes (13): ARL2, BBS7, CALHM1, CDS1, CYP2F1, FOSL1, FRMD4A, GUCY1A1, INSR, PRKDC, ROBO2, S100A1, WWP2

Column: NIHMS1554664-supplement-Sup_DataSet_4.xlsx-GO_MDD_FB-Unnamed_291
Genes (13): ADAM17, FRAS1, GPX1, IL15, IRS2, LMNA, LYN, MYO5A, NEUROD2, NR2F2, PTPN13, SFN, SMURF1

Column: NIHMS1554664-supplement-Sup_DataSet_4.xlsx-GO_MDD_FB-Unnamed_292
Genes (12): ABHD6, ARL14EP, BCL2, CDK5R1, CYP2A13, DZIP3, ITGA2, MYL3, PBX1, PDXP, SHROOM3, TRDN

Column: NIHMS1554664-supplement-Sup_DataSet_4.xlsx-GO_MDD_FB-Unnamed_293
Genes (12): ARPC4, ELOVL2, HCRT, LEF1, MTMR14, PNMA1, PRNP, PTCH1, RACK1, TADA1, TBX20, TPCN1

Column: NIHMS1554664-supplement-Sup_DataSet_4.xlsx-GO_MDD_FB-Unnamed_294
Genes (12): AIDA, ANO6, ARPC1A, EGF, FOXB1, GJA1, MTOR, OR13F1, PGAM2, PLB1, SHANK1, TRIM13

Column: NIHMS1554664-supplement-Sup_DataSet_4.xlsx-GO_MDD_FB-Unnamed_295
Genes (12): ARPIN, CES1, GPER1, IFT140, LIPH, PAWR, PTPRK, SEC24B, SELENON, SESTD1, SIAH3, SYNPO

Column: NIHMS1554664-supplement-Sup_DataSet_4.xlsx-GO_MDD_FB-Unnamed_296
Genes (12): CD96, CHP1, CPT1B, CYP26C1, ERBB4, FBN2, KCNJ3, NEGR1, NOS3, PIGX, TWF2, USP17L2

Column: NIHMS1554664-supplement-Sup_DataSet_4.xlsx-GO_MDD_FB-Unnamed_297
Genes (12): ACOT6, ANKRD2, CLCN1, CSRNP3, ETNPPL, FMN1, INHBB, INSL5, PRICKLE1, THY1, USP17L10, WNT7B

Column: NIHMS1554664-supplement-Sup_DataSet_4.xlsx-GO_MDD_FB-Unnamed_298
Genes (12): ADCY5, ARHGAP42, ARPIN-AP3S2, BMP10, COL2A1, GPHRB, MESP2, PGM5, PXT1, RNF103, SERINC5, TECRL

Column: NIHMS1554664-supplement-Sup_DataSet_4.xlsx-GO_MDD_FB-Unnamed_299
Genes (12): ARPC4-TTLL3, CACNB2, CATSPER4, CEBPA, DAB1, ENAH, ENPP6, HACD2, LRIG3, NPPC, RELN, SCRIB

Column: NIHMS1554664-supplement-Sup_DataSet_4.xlsx-GO_MDD_FB-Unnamed_300
Genes (12): CNP, CXADR, FABP7, LTC4S, NQO1, PTPRQ, RELN, SCN3B, SHANK3, TAFA4, UBAP1L, XRCC2

Column: NIHMS1554664-supplement-Sup_DataSet_4.xlsx-GO_MDD_FB-Unnamed_301
Genes (12): ADIPOQ, ATP1A1, CACNA1H, DUSP6, FABP5, GSTM2, MAGEL2, PGAP1, RPL30, SMAD3, SPTBN2, USP17L17

Column: NIHMS1554664-supplement-Sup_DataSet_4.xlsx-GO_MDD_FB-Unnamed_302
Genes (11): BRK1, CNTNAP2, DAPK1, FOXN4, HOXC6, LCK, MMP14, NUDT19, PIGO, PROK2, TPM4

Column: NIHMS1554664-supplement-Sup_DataSet_4.xlsx-GO_MDD_FB-Unnamed_303
Genes (10): ADORA1, CAMK1D, FZD1, HES5, JSRP1, NPAS4, PDX1, PLIN5, SCN8A, STOML2

Column: NIHMS1554664-supplement-Sup_DataSet_4.xlsx-GO_MDD_FB-Unnamed_304
Genes (10): ACSM4, BBS4, DAPK3, GRIN2A, HOXC4, HTT, INPPL1, LEP, MYO1E, UCN

Column: NIHMS1554664-supplement-Sup_DataSet_4.xlsx-GO_MDD_FB-Unnamed_305
Genes (10): ARC, CHEK2, CSRP1, EEF2, FADS3, MYO5A, PIP4P1, RIN1, TGFB1I1, ZC3H12A

Column: NIHMS1554664-supplement-Sup_DataSet_4.xlsx-GO_MDD_FB-Unnamed_306
Genes (10): ACTC1, BDKRB2, BPIFA1, DLL1, FOXL2, GATA6, GPX1, HAND2, SEZ6L2, TTC7B

Column: NIHMS1554664-supplement-Sup_DataSet_4.xlsx-GO_MDD_FB-Unnamed_307
Genes (10): APOC2, CACNA1E, CCDC40, DIABLO, FOSL1, GUCY1A1, LDB1, MYL1, SERPINA12, ZYX

Column: NIHMS1554664-supplement-Sup_DataSet_4.xlsx-GO_MDD_FB-Unnamed_308
Genes (10): ACAD11, ALDH1A3, CHRM1, EIF4A3, ITGA2, LIPC, MAFB, NHLH2, SPTBN4, WWP2

Column: NIHMS1554664-supplement-Sup_DataSet_4.xlsx-GO_MDD_FB-Unnamed_309
Genes (10): AMACR, F2RL1, FRS2, GDNF, IFT54, RPL8, RPS27L, SLITRK1, SMAD4, TCAF1

Column: NIHMS1554664-supplement-Sup_DataSet_4.xlsx-GO_MDD_FB-Unnamed_310
Genes (10): BMPR2, CARTPT, FAF1, HTR1D, ITGA5, MOGAT2, NPNT, PLN, SLC39A3, UGT1A8

Column: NIHMS1554664-supplement-Sup_DataSet_4.xlsx-GO_MDD_FB-Unnamed_311
Genes (10): ADGRG1, ADRB2, COL6A1, EIF6, GDF9, HSF1, KCNRG, NRXN1, PIP4K2C, PLPP3

Column: NIHMS1554664-supplement-Sup_DataSet_4.xlsx-GO_MDD_FB-Unnamed_312
Genes (10): ARC, DECR2, JAK1, MAPT, NOTO, OR56A1, PIP5KL1, PTK2, SOD1, TLX3

Column: NIHMS1554664-supplement-Sup_DataSet_4.xlsx-GO_MDD_FB-Unnamed_313
Genes (10): DCUN1D3, EPHA2, FABP5, FBLIM1, GPD1, GPR88, NTF4, PLA2G4B, PTAFR, RYR2

Column: NIHMS1554664-supplement-Sup_DataSet_4.xlsx-GO_MDD_FB-Unnamed_314
Genes (10): BCL10, CRIPTO, FZD9, GPER1, GSTA1, NEXN, OR5T1, PLAAT5, STK39, TACR3

Column: NIHMS1554664-supplement-Sup_DataSet_4.xlsx-GO_MDD_FB-Unnamed_315
Genes (10): ARPC5, CALM1, CCN1, DCANP1, HMGB1, INS, NEUROG1, NOS3, P2RY1, RAB4A

Column: NIHMS1554664-supplement-Sup_DataSet_4.xlsx-GO_MDD_FB-Unnamed_316
Genes (10): CADM3, CHRNB1, FOXD1, HTD2, KCNK4, MFSD2A, MTOR, PRKACB, SIAH1, TMEM65

Column: NIHMS1554664-supplement-Sup_DataSet_4.xlsx-GO_MDD_FB-Unnamed_317
Genes (10): ADRA1B, CACNB2, CYP2A6, DDR2, GJC2, HOXA10, LMO4, NF1, PLCB1, SERINC2

Column: NIHMS1554664-supplement-Sup_DataSet_4.xlsx-GO_MDD_FB-Unnamed_318
Genes (9): CRABP2, GALR2, NCSTN, NOS1AP, PRKDC, RAB8B, SLN, SRC, TMEM150A

Column: NIHMS1554664-supplement-Sup_DataSet_4.xlsx-GO_MDD_FB-Unnamed_319
Genes (9): ADORA2B, CAPN2, GSTM2, HTT, MTA1, PLA2G4F, SCN3B, SLC39A1, TIFAB

Column: NIHMS1554664-supplement-Sup_DataSet_4.xlsx-GO_MDD_FB-Unnamed_320
Genes (9): ABAT, AKAP13, HOXB7, INPP5D, MAP3K5, NETO1, STIMATE, WNT9A, XIRP2

Column: NIHMS1554664-supplement-Sup_DataSet_4.xlsx-GO_MDD_FB-Unnamed_321
Genes (8): ATG7, GALR1, GPR19, IRS1, KCNU1, LMOD2, OSR1, PDLIM5

Column: NIHMS1554664-supplement-Sup_DataSet_4.xlsx-GO_MDD_FB-Unnamed_322
Genes (8): ARPC2, CHRFAM7A, GAA, GDF7, GRIN2A, LPAR1, PCSK9, VAMP2

Column: NIHMS1554664-supplement-Sup_DataSet_4.xlsx-GO_MDD_FB-Unnamed_323
Genes (8): AGPAT2, BTBD9, KCND3, NFASC, PIRT, SMAD3, TFDP1, WDPCP

Column: NIHMS1554664-supplement-Sup_DataSet_4.xlsx-GO_MDD_FB-Unnamed_324
Genes (8): AFF3, CLASP2, NKX3-1, NMUR1, NPW, NRG4, SHISA9, UNC13B

Column: NIHMS1554664-supplement-Sup_DataSet_4.xlsx-GO_MDD_FB-Unnamed_325
Genes (8): FABP6, FANK1, GATM, LNPK, PBX3, RPL9, TBX1, TLR9

Column: NIHMS1554664-supplement-Sup_DataSet_4.xlsx-GO_MDD_FB-Unnamed_326
Genes (8): ADRA1D, ANXA5, CLDN5, FABP4, LRIG1, RACK1, SHANK3, STIM1

Column: NIHMS1554664-supplement-Sup_DataSet_4.xlsx-GO_MDD_FB-Unnamed_327
Genes (8): ALDH1A3, COL8A1, ITGA2, LYN, OR51E2, PLA2G1B, RNPS1, SNTB1

Column: NIHMS1554664-supplement-Sup_DataSet_4.xlsx-GO_MDD_FB-Unnamed_328
Genes (8): CACNB3, DLC1, FPR2, FXYD6-FXYD2, GRK2, MLLT11, PHLDB2, SLITRK6

Column: NIHMS1554664-supplement-Sup_DataSet_4.xlsx-GO_MDD_FB-Unnamed_329
Genes (7): DAG1, DAPK3, DRD1, ITGA1, PIK3CD, SFRP2, SLC4A2

Column: NIHMS1554664-supplement-Sup_DataSet_4.xlsx-GO_MDD_FB-Unnamed_330
Genes (8): FNIP1, FXYD1, NPY2R, PTEN, SCN11A, TBC1D32, VEGFB, YWHAZ

Column: NIHMS1554664-supplement-Sup_DataSet_4.xlsx-GO_MDD_FB-Unnamed_331
Genes (7): BDKRB2, HNRNPK, JUP, MBOAT1, PRKN, RSPO3, TNFSF12

Column: NIHMS1554664-supplement-Sup_DataSet_4.xlsx-GO_MDD_FB-Unnamed_332
Genes (7): ARF6, CHRM1, GNA12, LCLAT1, LSAMP, PRKDC, TCAP

Column: NIHMS1554664-supplement-Sup_DataSet_4.xlsx-GO_MDD_FB-Unnamed_333
Genes (7): AHCYL1, ATP2A2, GNB1L, JCAD, LYN, PHOSPHO1, RSPO2

Column: NIHMS1554664-supplement-Sup_DataSet_4.xlsx-GO_MDD_FB-Unnamed_334
Genes (7): CER1, COA8, JAM3, LEP, MAPT, NPNT, PIGG

Column: NIHMS1554664-supplement-Sup_DataSet_4.xlsx-GO_MDD_FB-Unnamed_335
Genes (7): ADRB2, BLID, BTC, CRB2, DES, FRS2, OR13F1

Column: NIHMS1554664-supplement-Sup_DataSet_4.xlsx-GO_MDD_FB-Unnamed_336
Genes (6): HSP90B1, NOTCH1, NPPA, PPARA, PTDSS2, PTK2

Column: NIHMS1554664-supplement-Sup_DataSet_4.xlsx-GO_MDD_FB-Unnamed_337
Genes (6): ESPN, GK5, KCNE3, NPR1, PLEKHA7, ZEB1

Column: NIHMS1554664-supplement-Sup_DataSet_4.xlsx-GO_MDD_FB-Unnamed_338
Genes (6): ADM, LPL, NLGN1, P2RX2, PPIB, SPHK1

Column: NIHMS1554664-supplement-Sup_DataSet_4.xlsx-GO_MDD_FB-Unnamed_339
Genes (6): CTDNEP1, NLGN2, OTOG, SCN4B, TENM4, YWHAB

Column: NIHMS1554664-supplement-Sup_DataSet_4.xlsx-GO_MDD_FB-Unnamed_340
Genes (6): ADRA1B, IP6K1, PDIA3, QRFP, ST14, TRIM72

Column: NIHMS1554664-supplement-Sup_DataSet_4.xlsx-GO_MDD_FB-Unnamed_341
Genes (6): ADORA2B, FZD9, IGSF22, LPCAT4, TBX6, TPM4

Column: NIHMS1554664-supplement-Sup_DataSet_4.xlsx-GO_MDD_FB-Unnamed_342
Genes (6): AKAP13, EVPL, HMGA2, HTR1D, PLAAT3, RELN

Column: NIHMS1554664-supplement-Sup_DataSet_4.xlsx-GO_MDD_FB-Unnamed_343
Genes (6): ITGB1, MYL11, OPRPN, PAX5, RUFY1, SRP68

Column: NIHMS1554664-supplement-Sup_DataSet_4.xlsx-GO_MDD_FB-Unnamed_344
Genes (6): CD19, CTNNB1, GAA, KCNE1, PCDH15, TRPV1

Column: NIHMS1554664-supplement-Sup_DataSet_4.xlsx-GO_MDD_FB-Unnamed_345
Genes (6): IRF2, KCNK3, LATS2, NF1, SSTR2, TBL1XR1

Column: NIHMS1554664-supplement-Sup_DataSet_4.xlsx-GO_MDD_FB-Unnamed_346
Genes (6): GM2A, KCND3, OXTR, PNPLA2, VEGFC, XIRP1

Column: NIHMS1554664-supplement-Sup_DataSet_4.xlsx-GO_MDD_FB-Unnamed_347
Genes (6): ADAM9, ADARB1, CHRM2, FGB, FREM2, GRB2

Column: NIHMS1554664-supplement-Sup_DataSet_4.xlsx-GO_MDD_FB-Unnamed_348
Genes (6): CACNA1C, CD28, F2R, HTT, PTEN, STXBP6

Column: NIHMS1554664-supplement-Sup_DataSet_4.xlsx-GO_MDD_FB-Unnamed_349
Genes (6): ADRA1D, ERBB4, EXT2, MYO5A, NEUROG1, TM4SF20

Column: NIHMS1554664-supplement-Sup_DataSet_4.xlsx-GO_MDD_FB-Unnamed_350
Genes (6): CPNE7, DMBX1, EIF2AK3, MAP2K1, MSGN1, SYNM

Column: NIHMS1554664-supplement-Sup_DataSet_4.xlsx-GO_MDD_FB-Unnamed_351
Genes (6): CAV3, DAG1, DPP4, MBNL1, PTK2, PTPN11

Column: NIHMS1554664-supplement-Sup_DataSet_4.xlsx-GO_MDD_FB-Unnamed_352
Genes (6): ARC, GJA1, JUP, KCNB2, LIMS1, PLD6

Column: NIHMS1554664-supplement-Sup_DataSet_4.xlsx-GO_MDD_FB-Unnamed_353
Genes (6): CTNND2, GALR2, HHEX, KCNH6, MTOR, TMEM86B

Column: NIHMS1554664-supplement-Sup_DataSet_4.xlsx-GO_MDD_FB-Unnamed_354
Genes (6): ALCAM, C1QTNF1, GJC1, INPP5F, PNPLA1, ZIC1

Column: NIHMS1554664-supplement-Sup_DataSet_4.xlsx-GO_MDD_FB-Unnamed_355
Genes (6): ATP2A2, BCL2L11, GPR52, LIPF, SLC8A1, YWHAG

Column: NIHMS1554664-supplement-Sup_DataSet_4.xlsx-GO_MDD_FB-Unnamed_356
Genes (6): ABAT, CAV3, DDO, DNAAF1, LEP, PDCD6IP

Column: NIHMS1554664-supplement-Sup_DataSet_4.xlsx-GO_MDD_FB-Unnamed_357
Genes (6): CSF1R, DES, GIGYF2, NKX2-5, SMAGP, WNT3A

Column: NIHMS1554664-supplement-Sup_DataSet_4.xlsx-GO_MDD_FB-Unnamed_358
Genes (6): CDH2, MBD5, NEB, NPPA, PLCB1, WNT7A

Column: NIHMS1554664-supplement-Sup_DataSet_4.xlsx-GO_MDD_FB-Unnamed_359
Genes (6): CTNNA3, FZD7, GALR2, KCNE3, NMS, RPS9

Column: NIHMS1554664-supplement-Sup_DataSet_4.xlsx-GO_MDD_FB-Unnamed_360
Genes (6): BAIAP2, GNAQ, LCK, RPS7, SCN5A, VDAC1
